Paper: PMC4332506 (part 2 of 2)
Source: Rummagene, which extracts columns of genes from supplementary tables. Genes are given as human symbols even where the study used another organism, and not in the table's order.

Column: pone.0116508.s013.xlsx-C1_vs_C3-Unnamed_5
Caption: comparison of the PE and control samples of cluster 3 at this same FDR (**S10 Table**)  Gene sets found to be at least moderately over-represented in cluster 3 PE samples compared to cluster 3 controls by GSEA.(XLSX)  Click here for additional data file
Genes (7): CARTPT, CCKBR, INHBB, IRF7, OSM, PDK3, PFKL

Column: pone.0116508.s013.xlsx-C1_vs_C3-Unnamed_6
Genes (6): CARTPT, GAPDHS, INHA, PFKL, PTPRC, RSAD2

Column: pone.0116508.s013.xlsx-C1_vs_C3-Unnamed_7
Genes (6): ALDOB, GALR3, IFNW1, IL11, IL6, PDK1

Column: pone.0116508.s013.xlsx-C1_vs_C3-Unnamed_8
Genes (6): ALDOA, FGR, G6PD, HCRTR2, INHBB, SIGIRR

Column: pone.0116508.s004.xlsx-Cell-specific_markers-Unnamed_1
Caption: sets of genes previously established as enriched to either trophoblast or endothelial cells [9] (**S1 Table**)  Genes previously identified as enriched to either trophoblast or endothelial cells, used to investigate the possibility of a cell-specific sampling bias.(XLSX)  Click here for additional data file
Genes (20): AQP3, CD9, DIP2B, DLG5, DNAJC3, DOCK11, FNDC3A, HSD17B11, LEPR, LNPEP, MTUS1, NCKAP1, OTUD7B, PDIA5, PLEK, PROCR, SLCO4A1, TBC1D10A, TGM1, YES1

Column: pone.0116508.s006.xlsx-C3_vs_C1-Unnamed_4
Caption: as terms related to homeostasis, organ development, and extracellular matrix structure ( Fig. 3b, **S3 Table**)  Gene sets found to be significantly enriched to cluster 3 controls compared to cluster 1 controls by GSEA.(XLSX)  Click here for additional data file
Genes (9): COL6A3, CXCL10, HLA-G, LUM, MGP, RPL26, TGFBI, TYROBP, VCAM1

Column: pone.0116508.s006.xlsx-C3_vs_C1-Unnamed_5
Genes (11): ACTN1, CCL2, COL6A3, HLA-DMB, HLA-G, RPL36, RPS21, TGFBI, TPM2, TYROBP, VCAM1

Column: pone.0116508.s006.xlsx-C3_vs_C1-Unnamed_6
Genes (14): COL5A1, COL6A1, CXCL16, EGFL6, FPR1, HLA-DQA1, HLA-G, ITGB2, LILRB2, MGP, MSN, NID2, RPL38, RPS21

Column: pone.0116508.s006.xlsx-C3_vs_C1-Unnamed_7
Genes (13): ADAMTS5, CCL13, COL5A1, COL5A3, HLA-DPA1, IFITM1, ITK, JAM3, LAMA4, MRPL51, NID2, RPL38, TGFBI

Column: pone.0116508.s006.xlsx-C3_vs_C1-Unnamed_8
Genes (13): C5AR1, COL4A2, COL5A1, COL5A3, CXCL14, HLA-DRA, ICAM1, ICAM2, ITGB2, LAMC3, LILRB3, RPL12, RPL39

Column: pone.0116508.s006.xlsx-C3_vs_C1-Unnamed_9
Genes (14): COL16A1, COL1A1, COL1A2, COL4A2, COL5A3, CXCL14, CXCL8, HLA-DMA, ITGAL, ITGB2, LAMA4, LY96, RPL39, RPS18

Column: pone.0116508.s006.xlsx-C3_vs_C1-Unnamed_10
Genes (13): CCL3, CD86, COL18A1, COL4A2, CXCL9, DOCK2, HCST, ICAM2, LAMA4, RPL26, RPS18, RPS8, VWF

Column: pone.0116508.s006.xlsx-C3_vs_C1-Unnamed_11
Genes (13): B2M, CCN1, CD28, COL1A2, COL5A2, CXCL8, CXCL9, EPB42, FBLN5, FMOD, KIR3DL2, RPS6, RPS8

Column: pone.0116508.s006.xlsx-C3_vs_C1-Unnamed_12
Genes (14): C5, CCL3, COL16A1, COL18A1, COL4A2, EFEMP2, FAS, FCGR2A, ICAM1, ICAM3, IL1A, MNDA, RPLP1, RPS6

Column: pone.0116508.s006.xlsx-C3_vs_C1-Unnamed_13
Genes (16): C5AR1, CCL11, CD40, COL1A2, COL3A1, COL4A3, COL5A2, EFEMP2, FAS, FGB, KIR3DL2, LILRB1, RPL31, RPLP1, RPS21, TRAT1

Column: pone.0116508.s006.xlsx-C3_vs_C1-Unnamed_14
Genes (15): ADAMTS5, CAV1, CCL18, COL15A1, COL3A1, COL5A2, ECM2, F10, FAS, FCMR, HLA-DRB3, ITGAL, RNASE2, RPL31, RPLP2

Column: pone.0116508.s006.xlsx-C3_vs_C1-Unnamed_15
Genes (15): ADAM23, COL16A1, COL18A1, COL4A3, CXCL9, CXCR2, FN1, HLA-DRB3, HLA-F, ICAM2, PF4, RPL14, RPL38, RPLP2, SPON2

Column: pone.0116508.s006.xlsx-C3_vs_C1-Unnamed_16
Genes (14): ADAMTS9, C5, CCL1, COL3A1, COL4A4, HLA-DOA, HLA-F, JAM2, LILRB2, MRPL51, PLAUR, PRF1, RPL13, RPL14

Column: pone.0116508.s006.xlsx-C3_vs_C1-Unnamed_17
Genes (13): C3, CD81, COL4A5, CXCL12, HLA-DOA, HLA-DQB1, LAMB1, LAMB2, LSP1, LTBP2, PLAUR, RPL13, RPL27

Column: pone.0116508.s006.xlsx-C3_vs_C1-Unnamed_18
Genes (13): CCL8, CDH13, COL6A2, COMP, EFEMP2, HLA-B, HLA-DQB1, ICAM3, KIR3DL2, LAMB1, MICB, RPL27, RPS27

Column: pone.0116508.s006.xlsx-C3_vs_C1-Unnamed_19
Genes (14): CCL11, CCL5, CD40, COL5A2, FGG, GNLY, HLA-B, LAMA2, LAMB1, MYH11, POLR2I, PRF1, RPS2, RPS27

Column: pone.0116508.s006.xlsx-C3_vs_C1-Unnamed_20
Genes (13): CD81, COL16A1, CXCL13, DEFB1, FBN1, FOSL1, GZMB, HLA-F, PRF1, RPLP0, RPS2, RPS27, SPTAN1

Column: pone.0116508.s006.xlsx-C3_vs_C1-Unnamed_21
Genes (13): C3, CCL16, COL15A1, COL3A1, GZMB, IFNG, LGALS3BP, PROK2, RPL29, RPL39, RPLP0, RPS2, THBS1

Column: pone.0116508.s006.xlsx-C3_vs_C1-Unnamed_22
Genes (13): AGRN, CD14, CD248, CD5L, CXCL6, CXCR2, ICAM3, IFNG, IL1B, LAMA2, RPL29, RPLP0, RPS4X

Column: pone.0116508.s006.xlsx-C3_vs_C1-Unnamed_23
Genes (13): ACTB, CD34, CXCL11, HAPLN1, IL1B, LAMA2, LAMC1, PTPRN2, RALA, RPL27A, RPL29, RPS4X, VEZF1

Column: pone.0116508.s006.xlsx-C3_vs_C1-Unnamed_24
Genes (12): ADORA2B, CCL21, COL4A3, FGB, IL6, LAMB2, PLD1, RPL27A, RPS11, RPS18, RPS4X, ULBP2

Column: pone.0116508.s006.xlsx-C3_vs_C1-Unnamed_25
Genes (11): CCL20, CCL5, COL4A4, HLA-B, LAMB1, PLAUR, RPL27A, RPL34, RPS27A, SCG2, TPM1

Column: pone.0116508.s006.xlsx-C3_vs_C1-Unnamed_26
Genes (10): CCL19, COL4A5, COMP, FBN1, FCGR2B, NPY2R, RPL30, RPS11, RPS27A, RPS8

Column: pone.0116508.s006.xlsx-C3_vs_C1-Unnamed_27
Genes (9): APLP1, CCL7, COL4A1, CXCR4, FBN1, LAMA2, RPL34, RPL5, RPS11

Column: pone.0116508.s006.xlsx-C3_vs_C1-Unnamed_28
Genes (7): CCL18, CSPG4, LTBP4, MYL5, RPL24, RPL30, RPL34

Column: pone.0116508.s006.xlsx-C3_vs_C1-Unnamed_29
Genes (7): FBN1, KRT2, PF4, RPL30, RPL5, RPS24, VTN

Column: pone.0116508.s006.xlsx-C3_vs_C1-Unnamed_30
Genes (7): F13A1, FBLN5, MAP2K1, MATN3, RPL23, RPL37, RPL5

Column: pone.0116508.s006.xlsx-C3_vs_C1-Unnamed_31
Genes (7): CCL1, FGG, MAPT, MATN3, RPL23, RPL24, RPL28

Column: pone.0116508.s006.xlsx-C3_vs_C1-Unnamed_32
Genes (7): LAMC1, RPL24, RPL7, RPS24, RPS6, SLIT2, VCAN

Column: pone.0116508.s006.xlsx-C3_vs_C1-Unnamed_33
Genes (8): COL15A1, COL4A3, FOSL1, PABPC1, RPL35, RPL37, RPLP1, RPS24

Column: pone.0116508.s006.xlsx-C3_vs_C1-Unnamed_34
Genes (7): AGRN, COL4A4, CORO1A, CXCL12, MRPL41, RPL28, RPL37

Column: pone.0116508.s006.xlsx-C3_vs_C1-Unnamed_35
Genes (8): CMKLR1, COL4A5, LAMC1, RPL28, RPL31, RPL7, RPS27L, RPS7

Column: pone.0116508.s006.xlsx-C3_vs_C1-Unnamed_36
Genes (8): CCL8, COL4A3, EIF3E, ITGA9, RPL35, RPL7, RPLP2, RPS3A

Column: pone.0116508.s006.xlsx-C3_vs_C1-Unnamed_37
Genes (7): ANOS1, COL4A4, RPL13A, RPL14, RPL32, RPL35, RPL7

Column: pone.0116508.s006.xlsx-C3_vs_C1-Unnamed_38
Genes (7): COL4A5, RPL13, RPL18A, RPL32, RPL35, SFTPD, UBA52

Column: pone.0116508.s006.xlsx-C3_vs_C1-Unnamed_39
Genes (8): APLP1, CCL5, RPL27, RPL32, RPL36A, RPL36AL, RPS15A, UBA52

Column: pone.0116508.s006.xlsx-C3_vs_C1-Unnamed_40
Genes (6): CXCL13, RPL26L1, RPL36A, RPS20, UBA52, VIM

Column: pone.0116508.s006.xlsx-C3_vs_C1-Unnamed_41
Genes (6): CCL16, POLR2L, RPL19, RPL36A, RPS27, RPS7

Column: pone.0116508.s006.xlsx-C3_vs_C1-Unnamed_42
Genes (5): AGRN, CXCR3, RPL26L1, RPS3A, RPS9

Column: pone.0116508.s006.xlsx-C3_vs_C1-Unnamed_43
Genes (5): BICD1, CXCL6, RPL11, RPL13A, RPS7

Column: pone.0116508.s006.xlsx-C3_vs_C1-Unnamed_44
Genes (5): CXCL11, RPL18A, RPL9, RPS2, RPS3A

Column: pone.0116508.s006.xlsx-C3_vs_C1-Unnamed_45
Genes (6): CX3CR1, GRSF1, MYL6, RPL13A, RPS15, RPS15A

Column: pone.0116508.s006.xlsx-C3_vs_C1-Unnamed_46
Genes (6): CCL21, RPL13A, RPL18A, RPLP0, RPS20, RPS4Y1

Column: pone.0116508.s006.xlsx-C3_vs_C1-Unnamed_47
Genes (6): RPL18A, RPL19, RPL29, RPL7A, RPS15A, TGFB2

Column: pone.0116508.s006.xlsx-C3_vs_C1-Unnamed_48
Genes (6): FAU, NOVA1, RPS15A, RPS20, RPS4X, RPS9

Column: pone.0116508.s006.xlsx-C3_vs_C1-Unnamed_49
Genes (6): EIF3D, RPL11, RPL19, RPS20, RPS29, SORBS3

Column: pone.0116508.s006.xlsx-C3_vs_C1-Unnamed_50
Genes (6): CCL20, RPL19, RPL27A, RPL9, RPS5, RPS9

Column: pone.0116508.s006.xlsx-C3_vs_C1-Unnamed_51
Genes (6): CCL19, RPL11, RPS11, RPS15, RPS25, RPS9

Column: pone.0116508.s006.xlsx-C3_vs_C1-Unnamed_52
Genes (7): CCL7, LAMC1, POLR2A, RPL11, RPL9, RPS23, RPS4Y1

Column: pone.0116508.s006.xlsx-C3_vs_C1-Unnamed_53
Genes (7): CCRL2, MRPL52, RPL11, RPL34, RPL7A, RPL9, RPS15

Column: pone.0116508.s006.xlsx-C3_vs_C1-Unnamed_54
Genes (6): FAU, RPL30, RPL9, RPS10, RPS15, RPS4Y1

Column: pone.0116508.s006.xlsx-C3_vs_C1-Unnamed_55
Genes (6): COL4A4, RPL7A, RPS15, RPS16, RPS29, RPS4Y1

Column: pone.0116508.s006.xlsx-C3_vs_C1-Unnamed_56
Genes (6): FAU, RPL5, RPL7A, RPS14, RPS4Y1, RPS5

Column: pone.0116508.s006.xlsx-C3_vs_C1-Unnamed_57
Genes (6): CSTA, EEF1A1, EIF3K, POLR2G, RPL15, RPS29

Column: pone.0116508.s006.xlsx-C3_vs_C1-Unnamed_58
Genes (6): FAU, RPL24, RPL7A, RPS19, RPS25, RPS5

Column: pone.0116508.s006.xlsx-C3_vs_C1-Unnamed_59
Genes (6): FAU, RPL41, RPS23, RPS24, RPS25, RPS29

Column: pone.0116508.s006.xlsx-C3_vs_C1-Unnamed_60
Genes (6): RPL22, RPL37, RPS10, RPS23, RPS29, RPS5

Column: pone.0116508.s006.xlsx-C3_vs_C1-Unnamed_61
Genes (5): POLR2E, RPL28, RPS10, RPS16, RPS25

Column: pone.0116508.s006.xlsx-C3_vs_C1-Unnamed_62
Genes (5): RPL7, RPS14, RPS16, RPS23, RPS5

Column: pone.0116508.s006.xlsx-C3_vs_C1-Unnamed_65
Genes (5): EEF2, KRT38, RPS10, RPS14, RPS19
